Paper: PMC11965909
Source: Rummagene, which extracts columns of genes from supplementary tables. Genes are given as human symbols even where the study used another organism, and not in the table's order.

Column: DataSheet1.pdf-0-CCNB1
Genes (6): BUB1 CCNA2 CDC20 CDK1 DLGAP5 TTK

Column: DataSheet1.pdf-1-Gene
Genes (16): ACOXL ACSBG1 ACSL1 ALDOA ALOX12B ALOX5AP CEL CYP4B1 DPEP2 ELOVL2 ELOVL6 ENO3 HACD1 HSD17B7 LDHA SMS
